Paper: PMC10806268 (part 86 of 167)
Source: Rummagene, which extracts columns of genes from supplementary tables. Genes are given as human symbols even where the study used another organism, and not in the table's order.

Column: mmc5.xlsx-h_all_v2022_1_Hs_symbols-Unnamed_260
Genes (748): A4GNT, AATF, ABAT, ABCD1, ABCG2, ABRAXAS2, ACSS2, ACTL6A, ADAD2, ADAM2, ADAMTS9, ADCY9, ADRA2B, ADRB2, ADRB3, AGK, AGO2, AGT, AGTPBP1, AIM2, AKAP5, AKT1, ALG14, ALKBH3, ANAPC2, ANKIB1, ANXA3, AP1G1, AP3B1, APAF1, APEH, APH1A, APLP1, APOC2, APOE, APOH, ARFGAP2, ARHGAP1, ARHGAP4, ARHGAP6, ARHGEF5, ARID2, ARID5B, ARRB1, ARX, AS3MT, ASAP2, ASAP3, ASB18, ASMT, ATG14, ATP13A3, ATP4B, ATP6V1A, ATP6V1B1, AURKA, AZGP1, B4GALT4, BAIAP3, BATF3, BCL2, BCL2L2, BCL6, BCR, BDKRB1, BDNF, BIRC2, BLM, BMI1, BMPR2, BMX, BOK, BRAF, BSG, C9orf72, CABP4, CACNB4, CALR, CALU, CAMP, CAMSAP3, CASP6, CASR, CAV1, CAV2, CCDC63, CCL7, CCN2, CCN3, CCNA1, CD164, CD19, CD36, CD40, CD44, CD6, CD68, CD80, CDC25A, CDC42, CDC50A, CDHR2, CDIP1, CDK1, CDK5R2, CDK5RAP3, CDT1, CDY1B, CENPI, CENPK, CEP85, CFAP74, CHAMP1, CHMP1B, CHMP6, CHRNA9, CIT, CLEC7A, COQ8B, CPAP, CPEB3, CPSF6, CRB2, CRIPTO, CRLF3, CSK, CSNK1D, CSNK2A2, CT45A5, CTSZ, CUL4B, CXCL12, CYB5R3, CYC1, CYP1A1, CYP26A1, CYP27B1, CYP2D7, CYP3A5, DAB2, DAB2IP, DAPK1, DAZAP2, DBF4B, DBH, DCK, DDIT3, DDRGK1, DDX6, DGAT2, DGLUCY, DHX15, DHX9, DISC1, DIXDC1, DLG3, DLX4, DLX5, DMRT1, DNAAF3, DNAH5, DNAJA3, DNAJC6, DOLK, DRC4, DROSHA, DSG3, DTNB, DUSP22, DVL3, DYNC1H1, DYNC1LI1, DYSF, E2F5, E4F1, ECT2, EDA2R, EDN1, EEF2K, EFNA1, EGLN1, EGR2, EGR3, EID2, EIF4EBP1, EIF6, ELOVL4, EN1, ENPP1, EP300, EP400, EPN1, ERCC6L2, EREG, ESAM, ESCO2, ESD, ETNK1, ETS1, EXOC1L, EXOC3L1, EXT1, EZH2, EZR, FAM111B, FAM3A, FANCF, FAS, FASTKD2, FBXL19, FBXL22, FBXO8, FBXW12, FBXW7, FCGR3A, FERMT1, FGD4, FGF23, FGF7, FIP1L1, FKBP1A, FLCN, FLRT2, FLT3, FMO2, FN1, FOXJ1, FPR2, FRZB, FUT1, FYRD1, FZD4, FZD5, FZD7, GABBR1, GADD45A, GATA2, GCGR, GCM1, GCNT2, GDF1, GET1, GGA1, GHR, GHSR, GIGYF2, GLDC, GLI2, GLI3, GLUD1, GMNN, GNA11, GPC3, GPER1, GPR157, GPR174, GPR88, GPRC5D, GRID2, GSTO1, GZF1, H2AC15, H2BW2, H4C15, H4C5, HADHB, HAS2, HAUS7, HDAC2, HECA, HERPUD1, HEY2, HHEX, HIF1AN, HIP1, HIPK2, HK3, HLA-DOB, HLA-DRA, HLA-DRB5, HLA-G, HMGA2, HMOX1, HNF1B, HNRNPA2B1, HNRNPA3, HOMER3, HSPA8, HTR5A, HYAL2, HYCC1, IBSP, ICAM1, IDH2, IFIT2, IFIT5, IFNLR1, IGFBP1, IK, IKBKB, IL12A, IL17RA, IL18, IL1B, IL1R1, IL31, IL4, IMP4, IMPA1, IMPACT, IMPDH2, ING2, INHA, INHBE, INPP5J, IP6K2, IPO4, ISL1, ITGB3, ITSN2, JAK2, JMJD1C, JUN, KAT2A, KCNA10, KCNG1, KCNH5, KCNK2, KCNMA1, KCNMB1, KCNS2, KCNV1, KDM1A, KIF13A, KIF24, KIF27, KIT, KLHDC8B, KLHL15, KLRC2, KLRD1, KMO, KMT5B, KPNB1, LAMC1, LAMTOR2, LARP4B, LATS1, LAX1, LEF1, LEP, LGALS9, LGI3, LIF, LIMK2, LIN54, LMOD3, LMTK2, LPAR5, LPCAT4, LRP6, LRRTM1, LSM11, LTA, LTK, LUM, LYN, MACIR, MAGEL2, MALL, MAP1LC3B, MAP1S, MAP2K5, MAP3K5, MAP4K2, MAPDA, MAPK13, MAPK14, MAPK15, MAPRE1, MARK2, MC2R, MED23, MED28, MED7, MEFV, MEIS1, MEIS2, MET, MGRN1, MLLT6, MLST8, MLX, MLXIPL, MLYCD, MMRN2, MNAT1, MOAP1, MRGBP, MRM1, MRPL49, MRPL51, MRTFB, MS4A2, MSGN1, MSH2, MSH3, MSX1, MT-CO1, MT-ND2, MT1HL1, MTNR1B, MTUS2, MYF5, MYH2, MYO1A, MYO6, NASP, NAV2, NBN, NCF2, NCOR1, NDEL1, NDUFAB1, NDUFB7, NDUFC1, NECTIN2, NEDD4L, NEFL, NFKBIA, NFYC, NGDN, NGFR, NIT1, NKD1, NKIRAS1, NKIRAS2, NKX6-1, NLRC3, NME2, NODAL, NOS1, NOTCH1, NOTCH2, NOXO1, NPC1, NPTN, NR1H4, NRG4, NRXN1, NSD2, NT5DC4, NTMT1, NTRK2, NTSR1, NUCB2, NUMB, NUP155, NUP35, NUP85, NUP98, NUSAP1, ODAD2, OGN, OPA1, OPN1MW, OR10H3, OR1L4, OR2T2, OR2T29, OR4K3, OR52E5, OR6V1, OR8G3, OR8J3, OR9G1, OSMR, OXTR, P2RX2, PAK1, PAX8, PCDH8, PCDHGC4, PCK1, PCK2, PCM1, PCSK5, PDE8A, PDIA2, PEX2, PF4, PFAS, PFKL, PFKM, PID1, PIK3C2G, PIK3CD, PIK3R4, PINK1, PIP4P1, PKD1, PLA2G2A, PLA2G6, PLAUR, PLCB1, PLCG1, PLEC, PLOD3, PLXNC1, PLXND1, PORCN, PPARG, PPBP, PPIA, PPIAL4G, PPM1B, PPP1R10, PPP3CB, PRKAB2, PRKAR2B, PRKCB, PRKD2, PROS1, PROX1, PRRX1, PRUNE2, PSEN2, PSMA2, PSMB4, PSMD12, PTEN, PTGS2, PTH, PTK2, PTK2B, PTPN13, PTPN2, PTPN7, PVALEF, PYCARD, PYGO2, QPCT, RAB17, RAB1A, RAB25, RAB27A, RAB7A, RAB8A, RAC3, RAD1, RALGPS2, RASA1, RBP4, RELCH, RFX3, RGCC, RGL1, RGN, RGPD8, RGS22, RGS6, RHOA, RHOC, RHOH, RICTOR, RIPK2, RIT1, RNF103, RNF11, RNF167, RNF19A, ROBO1, ROCK1, RPL13A, RPL22L1, RYR3, S100A10, S100A7, SAGE1, SASH1, SCN1B, SCT, SCUBE3, SDCBP2, SDHB, SEC22A, SECISBP2, SELENOK, SEMA5B, SEPTIN14, SEPTIN2, SERBP1, SERPINB9, SESTD1, SETD2, SF3B6, SHH, SHISA2, SHLD1, SIN3A, SIRT1, SIRT4, SIX1, SKOR2, SLAIN2, SLC12A9, SLC13A2, SLC16A12, SLC16A7, SLC17A6, SLC25A43, SLC26A6, SLC29A1, SLC2A5, SLC38A9, SLC39A1, SLC39A10, SLC39A12, SLC39A13, SLC39A2, SLC4A9, SLC6A6, SLC6A9, SLC7A11, SLC8A2, SLC9A9, SLCO4C1, SLIT2, SMC3, SMO, SNCA, SNTA1, SOCS3, SOD1, SOD3, SON, SOX17, SPAG11A, SPHK2, SPIDR, SPINK9, SPRED1, SRD5A1, SRF, SRY, SSC5D, SSNA1, STARD5, STAT1, STK39, STX12, SYT4, TAF9, TAOK3, TAS2R43, TBPL1, TBXA2R, TCF7L2, TCOF1, TECPR1, TENT5D, TET1, TEX15, TEX264, THG1L, THSD1, TIE1, TIFAB, TIMM13, TIMM21, TK1, TLE1, TLR2, TMC8, TMEM120B, TMEM127, TMPRSS15, TNF, TNFAIP6, TNP1, TNR, TPPP3, TRAPPC6A, TRIM58, TRIM67, TSPAN13, TSPAN14, TSPO, TSPY9, TTLL12, TTLL9, TTYH2, TUBB4A, TUBGCP4, TUT7, TXNL4B, TYR, UBA5, UBA52, UBA7, UBQLN2, UBR2, UBR7, ULK1, UNC13A, UQCC2, USF1, USP17L30, USP22, USP33, USP6NL, VAMP8, VAPB, VASH1, VAX2, VEGFC, VIL1, VPS4A, VTN, WFS1, WIPI2, WNK2, WNT10A, WNT2B, WNT3A, WRN, WT1, WWTR1, XBP1, YTHDF2, YWHAZ, ZBTB49, ZC3H12A, ZDHHC1, ZEB2, ZFP36, ZFP36L1, ZMIZ1, ZMYND10, ZNF335, ZNF554, ZNF582, ZNF703, ZNF709, ZNF79, ZNF827, ZNHIT6, ZPR1

Column: mmc5.xlsx-h_all_v2022_1_Hs_symbols-Unnamed_261
Genes (741): AARS1, AATF, ABAT, ABCA12, ACP5, ACSM5, ACTL6A, ACTR10, ADAM17, ADAM9, ADAMTS9, ADGRB1, ADRB2, ADTRP, AGER, AGO2, AGPAT3, AGTPBP1, AGTR1, AGTR2, AICDA, AIF1, AK2, AKAP8L, AKR1B15, AKT1, ALOX12, ALOX12B, AMIGO2, ANO1, ANO6, ANXA1, ANXA3, AP3B1, APCDD1, APLP2, APOBR, APOE, ARF1, ARFIP1, ARHGAP17, ARHGEF7, ASAP3, ASRGL1, ATF4, ATG101, ATG14, ATP1A1, ATP1A3, ATP2C1, ATP5MF, ATP6V0D1, ATP6V1B1, ATP6V1B2, B4GALT3, BAD, BATF3, BBS7, BCAN, BCL2, BCL6, BCR, BGN, BIN1, BIRC6, BLK, BMAL1, BMI1, BMPER, BMPR2, BNIP3L, BOD1, BOP1, BRD4, BRI3, BRINP1, BST1, BTK, C11orf65, C1QC, C2, C2CD4B, C5AR2, C9orf72, CACNG1, CACNG5, CADM1, CALCA, CALHM1, CAMK2D, CAMSAP3, CAPN12, CARD8, CASC3, CASP9, CATSPER4, CAV3, CCDC57, CCDC88A, CCDC92, CCL8, CCNB1, CCND3, CD36, CD38, CD40, CD55, CD74, CD83, CD84, CD86, CDA, CDC25B, CDC42EP4, CDK1, CDK5R1, CDK5R2, CDT1, CDY1, CENPK, CENPX, CEP68, CERS2, CHD7, CHRM2, CHRNA10, CIITA, CLASP1, CLCF1, CLEC2A, CNOT2, COP1, COPRS, COXFA4, CRACR2A, CRADD, CRLF1, CSGALNACT1, CSNK1A1, CSNK1D, CSNK1E, CSNK2B, CTDSP1, CUL4A, CWC22, CXCL1, CXCL10, CYBA, CYFIP1, CYP1A1, CYP2D6, CYP4Z1, CYTH4, DAPK3, DBH, DBI, DCTD, DCTPP1, DDIT3, DDX3X, DDX52, DEPDC5, DES, DGKK, DHX36, DHX9, DKC1, DLG4, DLL4, DLX5, DMTN, DNAAF2, DNAH6, DNAH8, DNAJB1, DNAJB14, DNM2, DPF3, DPP4, DSP, DTX1, DUSP28, DZIP1, EDC3, EDN2, EEA1, EEF2K, EEPD1, EFNA5, EGLN1, EGR3, ELAC1, ELOVL5, EN2, ENY2, EOMES, EPB41L3, EPB41L4B, EPC1, EPHA1, EPHA2, ERBB2, ERP44, ESR1, ETS2, F2, FA2H, FABP4, FADD, FANCG, FARSA, FASTKD2, FBLL1, FBLN1, FBXO6, FBXW11, FCER1G, FCGR2A, FCGR3B, FES, FGF13, FGF8, FHL5, FIGNL1, FLCN, FLRT1, FMO4, FNIP1, FOXB1, FOXC2, FSHR, FZD5, FZD6, GALNS, GAPDH, GATA3, GCK, GDF2, GDPD2, GEMIN8, GET3, GHRHR, GHRL, GID4, GIP, GLI3, GLRX, GLUL, GNA15, GNPTAB, GPER1, GPKOW, GPR148, GPR15LG, GPR68, GPS1, GREM1, GRIK2, GTF2H1, GUF1, H2AC16, H2AC8, H2BC13, H4C11, HADH, HAVCR1, HDAC1, HECW1, HFE, HGS, HIKESHI, HIP1, HIPK2, HLA-DPA1, HLA-DRB1, HLA-E, HMGCS2, HNRNPL, HOMER2, HSD17B12, HSF1, HSP90B1, HSPB1, HTR6, IFNA6, IFT52, IGFBP2, IGFBP3, IHH, IL12B, IL19, IL1A, IL1B, IL21, IL4R, IMPA1, IMPA2, INCENP, ING4, INHBA, INKA2, INSYN1, INTU, ITCH, ITGA1, ITGB4, ITPK1, ITSN1, JAK3, JPH2, JUN, KANSL1, KCNB1, KCNH1, KCNK4, KCNMB1, KCNMB4, KCNQ1, KDM1B, KIF16B, KIF26A, KIF2A, KIFAP3, KLHL25, KPNA1, KRT18, KRT6C, KRT79, LAMB2, LARP1, LATS1, LCA5, LEMD2, LEP, LGALS9, LGI3, LIG4, LIMK1, LIMS2, LIN28A, LLGL1, LMO4, LOC102724971, LONP1, LPAR1, LRP2, LRRTM1, LSM11, LTBR, LTF, MAGI2, MAL, MANEAL, MAP2K1, MARK4, MC3R, MCFD2, MCM9, MCTP2, MDGA1, MECOM, MED17, MED28, MET, METTL16, METTL3, MFAP2, MGP, MICU2, MIF, MILR1, MLXIPL, MOS, MRM2, MRPL22, MRPL30, MS4A7, MSH4, MT-CO2, MT-ND3, MTMR6, MUC1, MUC20, MVB12B, MYADM, MYB, MYCT1, MYH3, MYO16, MYO1C, MYO7A, MYRF, NARF, NCAN, NCOA5, NCOR2, NDFIP1, NDN, NDUFB1, NDUFB8, NDUFC2, NEDD9, NFAM1, NHERF1, NHLH1, NIPAL3, NIPBL, NKIRAS1, NKX2-1, NKX2-3, NKX3-1, NKX6-3, NMI, NOL10, NOS1, NOS1AP, NOS3, NOTCH1, NOTCH2, NOTCH2NLA, NOTCH3, NPHP1, NPR1, NPSR1, NR0B1, NR0B2, NR3C1, NR5A1, NRAS, NRIP1, NTNG1, NTRK3, NUDT8, NUMB, NUP85, NUP88, NXF2B, OBSL1, OGT, ONECUT1, OPRD1, OPTN, OR10H2, OR14A2, OR2A12, OR2C3, OR4N4, OR56A3, OR5AK2, OR5B12, OR5M3, OR7D2, ORM1, OSER1, OXT, PALLD, PALS1, PAQR7, PARP14, PAX2, PCDHB14, PCNT, PCYOX1, PDE11A, PDE4B, PDGFD, PEX5, PEX5L, PFKM, PFN2, PGF, PHIP, PHYH, PIGO, PIK3R1, PIK3R4, PIP4P2, PITPNA, PIWIL4, PKD2, PKN1, PLA2G10, PLA2G5, PLCG1, PLCG2, PLEKHM2, PLG, PNPLA1, POLA1, POLR1A, PPAN, PPARA, PPIAL4D, PPIL1, PPL, PPME1, PPP1CA, PPP1R15A, PPP1R9A, PPP2R2D, PPP3CC, PPP6R1, PRDM14, PREPL, PRF1, PRKCH, PRKN, PRL, PRNP, PRR5L, PRSS8, PSMA5, PSMD6, PSME4, PTCD1, PTK6, PTPN9, PTPRB, PXK, PXN, PYCARD, RAB11FIP4, RAB38, RABL3, RAC1, RAC2, RAD51B, RALB, RASA1, RASIP1, RB1, RBX1, RCC2, RD3, RDH14, RELB, RFWD3, RHOA, RHOBTB2, RHOQ, RILPL1, RNASEK, RNF123, RNF216, RNF26, ROBO2, ROCK1, RPGRIP1, RPL11, RPL14, RPS3, RPS6KA3, RPSA, RRAGC, RRN3, RSPH1, RTN4, RTP3, RTTN, RYBP, S100A7, S100A8, S100A9, S1PR4, SAA1, SAR1A, SAV1, SBF1, SCFD2, SCN1A, SCN2A, SCRIB, SDHC, SEC16A, SEC61A2, SEH1L, SEMA3F, SEMA5A, SEMA5B, SERP1, SERPINA10, SESN3, SETD2, SFXN1, SGTA, SH3GLB1, SHANK2, SHH, SIDT2, SIGLEC12, SIN3A, SIRT1, SIRT6, SIX3, SKP1, SLAMF1, SLC11A1, SLC11A2, SLC16A3, SLC17A7, SLC1A1, SLC1A2, SLC22A6, SLC23A2, SLC24A3, SLC25A18, SLC28A2, SLC2A10, SLC30A3, SLC36A2, SLC40A1, SLC6A7, SLC8A1, SLC9A1, SMAD4, SMTNL1, SNTB1, SNX12, SNX25, SNX7, SOCS5, SOD2, SOS1, SOX11, SOX15, SPACA1, SPIRE2, SPRED3, SPRY2, SPTA1, SRD5A2, SRI, SRPK1, SRPX2, SSTR4, ST6GAL1, STK11, STK33, STT3A, STX5, SYNE3, SYS1, SYT17, TACSTD2, TAF3, TAS2R31, TASL, TBC1D22B, TBK1, TBX20, TCAP, TEAD3, TEX14, TFRC, TGFB1, THBS1, THEMIS, THOC1, TIAL1, TIMM10, TIMP1, TK2, TLE2, TLL1, TLR7, TMEM108, TNF, TNFSF11, TNIK, TNKS2, TNP2, TOP1, TP53, TPBG, TRMT10B, TRMT5, TRPM4, TRPM6, TRPV5, TSLP, TSPO, TSPY3, TTLL1, TTLL8, TXLNG, UBA7, UBAP2L, UBB, UBE2A, UBL4B, UBQLN1, UBR2, UBR4, UBR5, UIMC1, USP17L26, USP21, UTF1, VAC14, VAMP2, VAPA, VASH1, VDAC1, VMP1, VPS28, VPS37B, VPS37D, WDR36, WDR77, WDTC1, WNT1, WNT2, WNT5A, WNT9B, WRAP73, WRN, XRCC6, YES1, YWHAH, ZBTB17, ZBTB20, ZBTB49, ZC3H12A, ZDHHC2, ZDHHC5, ZDHHC8, ZFP36L2, ZFPM2, ZFY, ZMYND10, ZNF207, ZNF385A, ZNF433, ZNF451, ZNF501, ZNF540, ZNF580, ZNF583, ZNF85, ZNFX1, ZNHIT3

Column: mmc5.xlsx-h_all_v2022_1_Hs_symbols-Unnamed_262
Genes (736): ABCB1, ABCC8, ABHD6, ABITRAM, ACE, ACSL6, ACTL6B, ACTN4, ACVR1, ADGRF3, AGER, AGL, AGPAT4, AIF1, AKR1D1, ALDH8A1, ALOX15, ALOX5, ALPK3, ALX4, AMER2, ANGPTL3, ANK2, ANKRD1, ANKRD2, ANXA2, AP3D1, APBA1, APLP1, APOE, APP, APPL2, ARFIP2, ARG1, ARHGAP11B, ARHGAP27, ARHGEF10L, ARHGEF11, ARHGEF15, ARHGEF7, ARID1B, ARID2, ARL10, ARL6IP1, ARL8B, ARRB2, ASB5, ASCL1, ASPM, ASPN, ATG12, ATOH8, ATP2A2, ATP2C1, ATP5MJ, ATP6V0C, ATP6V1B2, B3GNT9, B4GALT2, BAG6, BCL3, BCR, BDNF, BGN, BLM, BMP10, BNIP3, BRAF, BRD7, BSG, BTBD7, BUB3, C1QTNF12, C1R, C2CD3, C3, C5, C9orf72, CACNB4, CACNG4, CALCB, CALHM4, CASP2, CAVIN1, CBLN1, CBX2, CCDC181, CCDC88A, CCL1, CCL11, CCL3L3, CCND1, CCNE1, CD180, CD27, CD44, CD53, CD74, CDC14C, CDC25C, CDC42, CDK2, CDK5RAP3, CDK7, CDY1B, CELA2A, CENPH, CENPK, CENPS, CHMP4A, CHMP7, CKAP2, CLCC1, CLEC12B, CLOCK, CNKSR3, CNOT3, COPB1, COPG2, CORO1B, CORO1C, CPEB1, CRB1, CRTC1, CRTC3, CSDC2, CSNK1D, CSNK2A1, CSNK2B, CTLA4, CTSG, CUL3, CXCL1, CXCL10, CXCL12, CYBA, CYBB, CYFIP2, CYP11A1, CYP1B1, CYP26B1, CYP27A1, CYP2E1, DAB2, DAG1, DAP3, DAPK3, DBH, DCAF4L1, DCP2, DDC, DDT, DDX1, DDX21, DDX39A, DDX60, DHX33, DHX9, DIS3, DLAT, DLX6, DNAH8, DNAI1, DNAJB2, DNAJC3, DNTTIP1, DOC2B, DOCK7, DPF1, DR1, DRC2, DRD1, DTL, DTNBP1, DUS4L, DVL1, DVL2, ECM2, EDN1, EDN3, EEA1, EEFSEC, EGF, EGFL7, EGLN2, EIF4ENIF1, ELANE, ENSA, EPB41L2, EPGN, EPHA3, EPHA4, EPPIN, ERCC6, ESR2, ETV1, EXOSC5, EYA1, F2, F2R, F3, FABP1, FAM91A1, FAS, FBXO39, FBXO4, FBXW11, FCGRT, FCHSD2, FERMT1, FGA, FGD2, FGF9, FKBP8, FLNA, FMNL1, FN1, FOS, FOXC2, FTO, FXR1, FZD1, FZD3, FZD8, G3BP2, G6PD, GABARAPL1, GABRR3, GALT, GAS6, GBA2, GBP6, GCA, GCC2, GCKR, GDNF, GHSR, GID8, GIT2, GJC2, GLP1R, GLUD1, GNAI2, GNAT3, GNG10, GNG3, GOLGA4, GP6, GPAT3, GPC3, GPHRB, GPR161, GPR17, GPR65, GPS2, GPX4, GRB2, GREM1, GRIK3, GRK2, GSDME, GSK3A, GSKIP, GSPT2, GTF3C5, H2AC1, H2AC6, HAL, HAUS8, HCK, HGF, HLA-DPB1, HLA-DRB3, HLA-G, HMOX1, HOMER1, HOXA13, HRNR, HS3ST4, HTR2A, HTR7, ID1, IFNA8, IFT20, IGF1, IGF1R, IGFBP3, IGFBP5, IL12RB1, IL17D, IL17RC, IL18, IL1B, IL1R1, IL20RB, IL4, IL4I1, IL7, IMPA2, ING2, INIP, INPP1, INPP5F, INPPL1, INS, INSC, INTS1, ISL1, ISLR, ITCH, ITGA2, ITGB5, ITPKA, JAK3, JAKMIP1, JPH2, KCNAB1, KCNC1, KCNH2, KCNN1, KCNS3, KDM1A, KIF1B, KIF5B, KIT, KL, KLHL18, KLHL20, KLK3, KLK6, KLRK1, KMT2A, KMT2E, KRTCAP2, LAG3, LAMP3, LASP1, LCK, LEF1, LIMA1, LIMK1, LIMS1, LMAN1L, LMX1A, LPAR4, LRP12, LRP5, LSM1, LSM7, LTBP4, LTK, LTN1, LYAR, LYPD4, MAGOHB, MAP1A, MAP1S, MAP2K2, MAPKAP1, MAPRE3, MARCHF7, MCOLN1, MED1, MED19, MED20, MED26, MEIOB, MICAL1, MICU2, MINDY3, MLH3, MMP2, MMP8, MR1, MRE11, MRNIP, MRPL27, MRTFA, MSH5, MSL2, MT-CO3, MT-ND4, MT1A, MTIF3, MTMR7, MTMR8, MTNR1B, MUSTN1, MYBL1, MYC, MYCBP2, MYD88, MYH4, MYO1D, MYO7B, MYRIP, NAA10, NAPEPLD, NCAPG, NDUFA13, NDUFB2, NDUFB9, NDUFS1, NECAB1, NEDD4, NFE2L2, NGF, NHLH2, NIPBL, NMB, NOD2, NOP53, NOS3, NOTCH1, NOTCH2, NOVA2, NOX1, NPC2, NPHS1, NPLOC4, NPM1, NPPC, NPR2, NPSR1, NPY2R, NR1H4, NR4A1, NR5A1, NRBF2, NRG1, NTN4, NTRK1, NUAK1, NUB1, NUP155, NUP98, NYX, OPRM1, OR10H1, OR10S1, OR2A1, OR52B2, OR56A3, OR56A5, OR5B2, OR5J2, OR6B2, ORAI1, ORM2, OXTR, P2RX1, P2RX6, P2RY13, PACSIN1, PBX1, PCDH8, PCDHB13, PCDHB14, PCOLCE, PCSK1, PDCD1LG2, PDCD5, PFKP, PFN1, PHB1, PHLDB1, PIAS4, PID1, PIK3R1, PIK3R2, PIK3R6, PINK1, PIP4P1, PKDCC, PLA2G1B, PLA2G2A, PLA2G4A, PLAAT1, PLAT, PLCB1, PLEK, PLEKHF1, PLG, PNPLA1, POC5, POLB, POU3F2, POU4F1, PPARD, PPIAL4A, PPID, PPIL1, PPM1K, PPP3R1, PRAM1, PRKACA, PRKAG1, PRKCB, PRKCD, PRKCI, PRKG2, PRKRA, PRPF39, PSEN1, PSG9, PSMB6, PSMD9, PSPN, PTBP1, PTH1R, PTK2, PTPN1, PTPN11, PTPN22, PTPN6, PTPRC, PUF60, PYCARD, RAB14, RAB1B, RAB38, RAB44, RAB6A, RACGAP1, RAG1, RAPGEF2, RARRES2, RASL11B, RB1, RERE, RGP1, RHOBTB3, RHOD, RHOT1, RHOU, RIOK3, RLIM, RND1, RNF112, RNF186, RNF207, RNF5, ROR1, RORA, RPL26, RPS11, RPS26, RPS6KB1, RRAGC, RRAS, RTP2, RUFY4, RUNX2, RUVBL1, RYK, S100A8, S100A9, SAFB2, SAMSN1, SAP30, SBF1, SBNO2, SCN1B, SCN2A, SCN2B, SCUBE1, SDHD, SEC61A1, SEH1L, SELENOS, SEMA4A, SETDB1, SFMBT2, SGTA, SH3GLB1, SH3RF1, SHISA6, SHOC1, SHPK, SI, SIAH2, SIGIRR, SIM1, SKI, SLC10A3, SLC16A3, SLC17A6, SLC1A1, SLC22A8, SLC25A12, SLC25A2, SLC25A4, SLC26A3, SLC2A1, SLC35A3, SLC3A1, SLC47A1, SLC4A7, SLC6A8, SLC7A5, SLC8A3, SLC9C1, SLITRK3, SLN, SLPI, SMAD3, SMG6, SMYD2, SNX29, SNX5, SNX7, SOD1, SOX15, SP1, SPAST, SPC25, SPINDOC, SPINK8, SPOCK2, SPTAN1, SPTY2D1, SRC, SRPK2, SRSF12, SSC5D, ST8SIA2, STAC, STAT6, STBD1, STC1, STK39, SUPT20H, SYCP3, SYNPO2, SYT11, SYTL1, TADA2A, TAOK1, TARDBP, TARS2, TAS2R45, TBC1D3B, TBK1, TEX101, TEX11, TEX264, TGFB1, TGFB1I1, THBS1, TIMM50, TIMM9, TIMP1, TIPARP, TKFC, TLE3, TLL2, TLR3, TLR9, TMEM117, TMEM216, TMEM41B, TMEM86B, TMEM8B, TMPRSS6, TMSB10, TMSB4X, TNF, TNFRSF1A, TNFSF14, TNFSF8, TNKS2, TNNC1, TNNT2, TNS2, TNS3, TOPAZ1, TPR, TRAF6, TRAPPC5, TRIB3, TRIM2, TRIM48, TRMT2B, TRMT9B, TSC1, TSPAN12, TSPY4, TTBK2, TUBD1, TUT7, TXN, TYMP, UBB, UBC, UBE2B, UBE2E2, UBR5, UCN, USP17L2, USP17L25, USP24, USP7, USP9X, VPS13A, VPS13D, VPS35, WAPL, WDR55, WDR62, WDR82, WLS, WNT3, WNT5B, WNT7A, WT1, XBP1, XCL2, XRCC1, YEATS2, YTHDF1, ZAP70, ZBED2, ZBP1, ZBTB16, ZC3H11D, ZC3H12A, ZCCHC8, ZFYVE26, ZNF114, ZNF124, ZNF292, ZNF345, ZNF431, ZNF599, ZNF830, ZPR1

Column: mmc5.xlsx-h_all_v2022_1_Hs_symbols-Unnamed_263
Genes (728): AARSD1, ABCB11, ABL2, ACBD5, ACE, ACHE, ACP5, ACTL10, ACTL6B, ACTN2, ADIPOQ, AGER, AICDA, AIF1, AKAP6, AKNA, AKT2, AKT3, ALK, ALOX5AP, AMIGO2, ANAPC10, ANAPC5, ANGPT4, ANK3, ANKRD1, ANTKMT, ANXA2, AP5B1, APAF1, APC, APH1A, APPL2, APRT, ARHGAP9, ARID1A, ARL1, ARL5A, ARL8B, ARPC3, ARV1, ARX, ASB7, ATF3, ATP11C, ATP13A1, ATP1A1, ATP1A2, ATP1B2, ATP2C2, ATP5F1D, ATP6V0C, ATXN7L3, B3GALT4, B3GNT8, BARD1, BARHL2, BCAS3, BCCIP, BCDIN3D, BCL2, BCL6, BDKRB1, BDNF, BEND3, BEX1, BGLAP, BICD2, BID, BIN1, BMP10, BMP2, BOD1L1, BRAF, BRMS1, BRMS1L, BUB1, C1QTNF12, C4A, C5AR1, CAMK2B, CAMK2G, CAPN1, CCDC51, CCDC88A, CCL13, CCL19, CCL2, CCL5, CCN3, CCNA2, CCND1, CCND2, CCNF, CCR1, CD274, CD28, CD40, CD81, CDC45, CDC50A, CDHR1, CDY1B, CENPS, CEP19, CFAP410, CFAP65, CFLAR, CGNL1, CHMP2B, CHPT1, CLDN12, CLEC17A, CLVS1, CNNM4, CNOT4, COL18A1, COPG1, CPEB3, CPEB4, CPLANE2, CPNE7, CREG1, CRIM1, CSNK1E, CSPG4, CTSH, CUBN, CUL2, CXCL10, CXCL2, CXCL9, CYBB, CYLD, CYP11B1, CYP27B1, CYP2F1, CYP4F2, DAD1, DBT, DCPS, DCTN1, DDOST, DDX1, DDX11, DDX3X, DENND1C, DENND6A, DES, DGKQ, DHRS7B, DHX33, DHX36, DIS3, DLD, DMRT1, DMTN, DNAH17, DNAH9, DNAJC15, DNM1, DNMT1, DPF1, DRD1, DRD2, DUSP1, DVL2, DYNC1LI2, DYNC2H1, DYRK1B, E2F7, EAF2, ECM1, EDNRA, EDNRB, EGFR, EGLN3, EIF4E, ELANE, ELF1, EMC2, EMC3, EMP2, ENAH, ENTPD3, EP300, EPC1, EPHA4, EPHA8, EPN2, ESRRA, ESYT1, ETV2, EXOSC9, EYA2, F2R, FABP2, FAM3A, FAM3B, FAM53A, FANCA, FASTKD3, FAU, FBXW8, FCGR3A, FCGR3B, FDX1, FGB, FGF1, FGF10, FKBP1B, FKBP7, FLG2, FLNA, FLOT2, FLT1, FMR1, FOXA2, FOXE1, FOXL2, FOXM1, FOXS1, FSHR, FSTL4, FXR1, FZD3, G6PC2, GABRA5, GADD45A, GARIN4, GAS1, GBP1, GCFC2, GCLC, GDPD2, GFAP, GFER, GIGYF2, GIP, GIPR, GLI1, GLUD2, GNAI1, GNAQ, GNAT3, GOLGA8B, GP6, GPATCH4, GPER1, GPR27, GPR35, GPX1, GRIK4, GRK3, GRM1, GRM5, GSK3B, GTF3C4, GTPBP4, H2AB2, H2AC4, H2AC7, H2AJ, H2BC12L, H2BC9, H4C4, HABP4, HAP1, HCN1, HES5, HESX1, HEY1, HFE, HHEX, HIF1A, HLA-DQA1, HLA-DRB4, HLX, HMGA2, HMGCS1, HNRNPA3, HPGD, HSPA1A, HSPB8, HTR3A, HTR3B, HTRA1, HTT, HUS1B, HYAL3, IARS1, ICE1, ICMT, ID2, IDO1, IER3IP1, IFIH1, IFNA1, IFNG, IGF2, IGFBP4, IGFBP6, IGL, IL10, IL13, IL17RA, IL2, IL22RA1, IL27RA, IL4R, IMPG1, INCENP, INHBB, INPP4A, INPP5D, INPP5E, INSR, ITGA2B, ITGA9, ITGB1, ITGB1BP1, ITM2C, JAG2, JAGN1, KCNC2, KCNE2, KCNJ1, KCNMB3, KCNN2, KCTD17, KDM1B, KDM5C, KDSR, KEL, KIF18A, KIF1C, KIF3B, KIF4B, KIFC3, KLHL17, KMT2A, KPNA2, L1CAM, LAMP1, LARS2, LBR, LCP1, LEF1, LPIN1, LRFN4, LRIF1, LRP4, LRP8, LSM1, LSM8, LTA, LYN, MAB21L1, MAGED1, MAGOH, MAP1B, MAP1LC3C, MAP2K3, MAP3K10, MAP3K20, MAP7, MAP7D1, MAPK1, MBL2, MCM9, MDM4, MEAF6, MED18, MED27, MLST8, MMP12, MMP9, MMRN2, MORC2, MPIG6B, MRPL57, MRTFA, MSTN, MT-CYB, MT-ND4L, MT1B, MTM1, MTMR4, MTSS2, MUTYH, MYC, MYH6, MYO1E, MYO9A, NAPA, NCBP2, NCEH1, NCK1, NCLN, NDUFAF1, NDUFB10, NDUFB3, NDUFS2, NDUFS7, NFKB1, NKX2-1, NKX2-2, NLGN1, NLRP12, NME4, NMUR2, NOD2, NOS1AP, NOX1, NPHP3, NPHS1, NPLOC4, NPR2, NPTX1, NR0B2, NR1H4, NR2E1, NR3C1, NR4A1, NRAP, NRAS, NRDE2, NRG1, NRP1, NRTN, NSF, NSMCE2, NTF3, NTRK1, NTRK2, NUP43, NUP62, OGN, OR10A4, OR10A6, OR10AG1, OR2Z1, OR52K1, OR56A5, OR5B12, OR6V1, OTOF, OTUB1, OTUD7B, OXER1, P2RX1, P2RX7, PAN2, PCDH8, PCDHB11, PCDHB13, PCSK5, PCSK6, PCSK9, PDCL3, PDE6G, PDGFRA, PDLIM3, PDSS2, PDZD7, PEF1, PENK, PFN2, PGAM2, PGPEP1L, PHKG2, PIK3CB, PIK3R3, PIP4P1, PISD, PKD2L2, PKMYT1, PKNOX1, PLA2G4A, PLA2G4F, PLA2R1, PLAAT4, PLAU, PLCD4, PLEKHA2, PLS1, PMF1, PMS1, POFUT2, POLD1, POU4F2, PPIAL4C, PPM1E, PPP1R3E, PPP1R8, PPP3CA, PPP3R2, PPP4R1, PPP4R4, PRDM16, PRKAA1, PRKAG2, PRKCA, PRKCB, PRKCD, PRKCE, PRKDC, PRKN, PRNP, PRUNE1, PSEN2, PTEN, PTGES3, PTN, PTPN11, PTPN2, PTPN23, PTPRH, PUM1, PUM2, PYDC1, RAB13, RAC1, RAD9A, RAG2, RALYL, RANGRF, RASAL3, RDH10, RGPD6, RHOA, RHOJ, RHOT1, RHOXF1, RIC8B, RND2, RNF146, RNF17, RNF220, RNF26, ROCK1, ROR2, RORC, RPF1, RPL9, RPN1, RPS19, RPS3, RRAD, RTKN, RUNX1, RUNX2, S100A10, S100A11, S100A9, SANBR, SCN2A, SCN3A, SCN7A, SCRIB, SCTR, SELENON, SENP6, SERINC5, SERPINE2, SERPINF2, SESN2, SF1, SF3B3, SFN, SGMS1, SGTB, SH3RF1, SHH, SHISA6, SHMT1, SIX1, SLAMF7, SLC11A1, SLC1A7, SLC25A10, SLC25A39, SLC29A2, SLC2A12, SLC2A4, SLC30A10, SLC30A5, SLC30A8, SLC35B4, SLC4A10, SLC4A11, SLC4A8, SLC51A, SLC5A1, SLC67A1, SLC6A1, SLC6A17, SLC6A5, SLC6A9, SLC8A1, SLURP1, SMAD4, SMAD7, SMARCA2, SMPD4, SNAP91, SNRNP35, SOS1, SPG11, SPIDR, SPRR2A, SPTB, SPTBN4, SRC, SREBF1, SRF, SRGAP2, SRI, SRPK1, SRPX2, SRRT, SSH3, STAB1, STAT5A, STAU2, STIM1, STIM2, STK24, STOX1, STX4, SVIP, SYK, SYT10, SYT15, TAB2, TACR1, TAMALIN, TAS2R46, TAS2R60, TBC1D12, TBC1D14, TBC1D21, TBC1D3C, TENM2, TFEB, TGFB1, TGFBR1, TGFBRAP1, THOC3, TIMM22, TIMM8B, TIMP2, TJP1, TJP2, TLE4, TLR10, TLR4, TMC4, TMEFF2, TMEM108, TMEM98, TNF, TNFRSF10B, TNFRSF1B, TNFSF4, TNNT2, TPR, TRABD2B, TRAF6, TRH, TRIM11, TRIM32, TRMT1, TSEN15, TSPO2, TSPY1, TSPY8, TTBK2, TUBA1B, TUBB, TUBB8, TUBE1, TYMS, UBASH3A, UBE2L5, UBQLN2, UBR2, UBR5, UBTFL1, UCHL5, UFC1, UFL1, UNC5B, USF1, USP17L1, USP22, USP33, USP47, USP6, USP6NL, UVRAG, VAMP2, VPS4A, WASF1, WDR11, WHRN, WNT5A, XRCC2, YBX3, YEATS4, YWHAG, ZBTB16, ZBTB35, ZC3H12A, ZDHHC14, ZDHHC3, ZFPM2, ZKSCAN1, ZNF296, ZNF335, ZNF558, ZNF567, ZNF592, ZNF675, ZNRF3, ZP3, ZPR1, ZW10

Column: mmc5.xlsx-h_all_v2022_1_Hs_symbols-Unnamed_264
Genes (731): ABCA13, ABCC3, ABCG2, ABCG4, ABL1, ACD, ACE, ACOT2, ACP4, ACTL6B, ACVR1, ADAM17, ADAMTS12, ADAMTS5, ADGRB3, ADH1C, ADNP, ADRA1A, AGAP6, AGO1, ALKAL1, ALOX12, ANAPC7, ANKLE2, ANKRD17, ANXA5, AOX1, AP1M2, AP2A2, APBB2, APOBEC3G, APOO, APPL1, ARC, ARFIP1, ARG1, ARHGAP17, ARHGAP19, ARHGAP22, ARPC3, ASAH2, ASH1L, ATAD3B, ATF4, ATG5, ATP1B1, ATP6V0A2, ATP6V0B, ATP6V1C1, AXIN1, B3GALNT1, B3GAT3, B9D1, BACH2, BBS4, BCL11A, BCL2, BCOR, BCR, BIN1, BIRC7, BKGD, BLOC1S1, BLOC1S4, BMP10, BMP2, BRINP3, BRK1, BST1, BUB1B, BUB3, C4B, CA2, CACNA2D3, CACNG5, CACTIN, CADM4, CAMKV, CAMLG, CAPN2, CAPN8, CAPNS1, CAPRIN1, CARD8, CARMIL2, CASR, CATSPERB, CC2D2A, CCDC120, CCL13, CCL14, CCL21, CCL23, CCL3, CCN1, CCNA2, CCND2, CCNH, CCR2, CD1E, CD22, CD40LG, CD46, CD80, CDC20B, CDHR3, CDK5RAP2, CEACAM1, CELA1, CEMIP, CEP120, CEP290, CFAP65, CFLAR, CHAC1, CHMP5, CHMP6, CHRM3, CLDN10, CLDN20, CLPB, CNNM3, COA8, COL23A1, COL5A3, COPS4, CORO1B, COTL1, CPSF3, CRIPT, CSK, CSNK1G2, CSNK2A2, CTDP1, CTSK, CTTN, CUL1, CXCL3, CXCR4, CYC1, CYP11B2, CYP19A1, CYP2J2, CYP4A11, CYP51A1, CYTH3, DAPK1, DCLRE1B, DCXR, DDIT3, DDR2, DDX1, DDX3X, DDX5, DDX56, DEFB114, DERL1, DHCR24, DHX36, DISC1, DKC1, DLST, DMAC2L, DMRTA2, DNAAF4, DNAI1, DNAJC5, DNM2, DNMT3A, DNMT3B, DOC2B, DOCK1, DOCK4, DOCK5, DOP1B, DPCD, DPF3, DRD2, DRD3, DSTYK, DUS3L, DUSP21, DUSP3, DVL3, DYNC2LI1, DZIP1, E2F7, ECPAS, EDA, EDNRB, EEF1A2, EFEMP1, EGR1, EIF4G1, ELANE, EMD, EMILIN3, ENAH, EPHA4, EPHA5, EPHB2, EPS8, ERAP1, ERBB4, ERGIC2, ERN1, ETFB, ETV4, EYA3, EZH2, F2RL1, FABP5, FANCD2, FANCF, FBXL19, FBXL7, FBXO7, FBXW2, FBXW7, FCGR2A, FCGRT, FECH, FGF1, FGF13, FGF2, FIS1, FLRT2, FOLR1, FOS, FOXA3, FOXF1, FOXH1, FOXO4, FOXP1, FRK, FXR1, FYB2, FZD4, GAB2, GABRB2, GALNT18, GAS2, GATA4, GCLM, GDF9, GFI1B, GFRAL, GHITM, GHR, GIMAP4, GIPR, GJA1, GLI2, GLI3, GLRA1, GLRX, GMPR, GNAI2, GNB1, GNG10, GON4L, GPATCH1, GPC1, GPC6, GPER1, GPLD1, GPR156, GPR35, GPR37, GPR55, GPRC5C, GRHL2, GRIK5, GRK5, GRM4, GSK3A, GSTP1, GTF3C3, GTPBP1, GUCY2C, H2AB1, H2AC17, H2BC12, H2BC26, H2BC7, HABP4, HDAC2, HECW1, HEG1, HELZ, HERC4, HES2, HIF1A, HJURP, HK1, HLA-DQA2, HLA-DRB5, HMGA2, HMGB1, HMGCS2, HNRNPAB, HNRNPUL1, HOMER3, HRAS, HRG, HSPA1B, HTR5A, ID3, IDO1, IFITM1, IFNLR1, IFT140, IFT38, IGFBP5, IGFBP7, IGLL1, IL15, IL20RB, IL21, IL2RA, IL34, IL5, ING2, INHBA, INPP5A, INPP5B, INS, INSIG1, IQANK1, IRAK1, ISG20L2, ISL1, ITGA5, ITGAV, ITGB1BP2, ITGB4, IWS1, JMJD1C, KCNC3, KCNIP3, KCNJ11, KCNJ2, KCNN3, KCNV2, KICS2, KIF13B, KIF18A, KIF1C, KIF25, KIF2A, KLF9, KLK1, KLK5, KMT2E, KSR2, L1CAM, L3MBTL1, LAMA1, LARS1, LCK, LDAH, LDHA, LEP, LGALS12, LMAN1, LMNA, LMX1A, LOC102724971, LOXL3, LRFN2, LRP1, LRRC8A, LRRN4, LSM14A, LSM3, LYN, MAP1A, MAP2, MAP2K5, MAPK3, MAPK8IP1, MARCHF7, MAVS, MBD3, MED7, MEF2C, MEIOB, MFHAS1, MFSD2A, MGST1, MICU3, MLLT6, MMP12, MMP13, MMP2, MMP26, MNDA, MPC1, MPLKIP, MRPL21, MRPL35, MRPS18B, MSN, MT-ND1, MT-ND5, MT1E, MTLN, MTNR1B, MYCN, MYH7, MYMK, MYO5A, MYO9B, MYRF, MYT1L, NANOG, NANOS2, NARS1, NCKAP1L, NCOA6, NCSTN, NDFIP1, NDST2, NDUFB4, NDUFC1, NDUFS3, NECAB3, NEDD4L, NEUROD1, NFASC, NFATC2, NFKBIA, NKD2, NLRP6, NME5, NOG, NOS2, NPAS4, NPM1, NPTN, NPY5R, NQO1, NRCAM, NRF1, NRK, NRTN, NSMCE2, NTF3, NTRK1, NTRK2, NUP214, NUP62, OCA2, OGT, OMD, OR10H5, OR1J1, OR2A12, OR4S2, OR4X1, OR51B2, OR52I1, OR5AN1, OR8D1, ORMDL2, OSTN, P2RX1, P2RX3, P2RX6, P2RY1, P2RY12, PACSIN1, PAGE4, PARP9, PARVA, PCDHB10, PCDHB11, PCSK9, PDCD2, PDE4D, PDGFC, PDGFRB, PDK1, PDZK1, PGD, PHC1, PHETA2, PHLDB1, PIGV, PIK3C2A, PIK3CA, PIN1, PINK1, PKD2, PKDCC, PLA2G2C, PLA2G5, PLCG1, PLCG2, PLEKHG6, PLSCR1, PLSCR3, PMEPA1, PMS2, PNP, POLH, POLR3B, POLR3H, PPM1A, PPP1R9B, PPP2CA, PPP3CB, PRDM9, PRKAA1, PRKAA2, PRKD1, PRKG1, PROM1, PROS1, PSMA5, PSMB7, PTCH1, PTCH2, PTK2, PTN, PTPN12, PTPN23, PTPN6, PTPRA, PTPRC, PTPRJ, PTPRK, PTRH1, PTX3, PVALEF, PXN, RAB27B, RAB35, RABGAP1, RACGAP1, RAD17, RALY, RANBP3L, RCC2, REM1, REST, RGN, RGPD2, RGS2, RHO, RHOF, RHOJ, RHOT1, RIGI, RIPOR1, RNASEK, RPL23, RPL39L, RPN1, RPN2, RPP25, RPS4X, RPS6KB1, RPTN, RRAS, RTKN2, RTN4RL2, RUNX3, S100A10, S100A12, S100A7, SACM1L, SAR1A, SAR1B, SAXO6, SCN2B, SCN4A, SDCBP, SEPTIN5, SERPINB4, SERPIND1, SERPINE3, SETD4, SFRP1, SFRP4, SHANK3, SHISA7, SHMT2, SIRT1, SIRT2, SIRT4, SLAMF1, SLC17A5, SLC18A2, SLC25A11, SLC25A5, SLC26A6, SLC28A2, SLC29A4, SLC35B2, SLC35C1, SLC35D1, SLC38A1, SLC39A4, SLC45A4, SLC5A8, SLC6A11, SLC6A3, SLC6A6, SLC8B1, SLIT2, SMAD3, SMARCA4, SMC1A, SMC3, SMUG1, SNAP25, SNCA, SNX12, SNX9, SOCS5, SORL1, SOSTDC1, SOX17, SP5, SP8, SPDYA, SPOCK1, SPTBN1, SREBF2, SRF, SRI, SRPK2, SRSF6, SSNA1, ST6GALNAC5, STAM, STARD3NL, STAT5B, STK11, STRIP1, STS, SUPT6H, SYAP1, SYNE1, SYNE2, SYNJ1, TADA2B, TAF15, TAF6, TAS2R30, TAS2R42, TBC1D1, TDRD1, TDRD5, TDRD7, TF, TFDP3, TGDS, TGFA, TGFBR2, THAP7, THUMPD1, TIA1, TIMP3, TLN1, TLR2, TLR5, TMBIM6, TMF1, TNF, TNFRSF1A, TNFSF18, TNFSF8, TNNI3, TNR, TP63, TPR, TRAF2, TRAM2, TREM2, TRERF1, TRIB2, TRIM11, TRIM56, TRIM62, TRPC4, TRRAP, TSC1, TSPYL1, TSPYL6, TTC28, TTYH1, TUT4, TWIST1, TWSG1, TXNDC8, UBXN2A, UCHL5, UCK2, ULK3, USP1, USP17L28, USP51, VIM, VPS11, VPS13B, VPS37B, VPS4A, WASL, WDPCP, WDR77, WNK3, WNT16, WNT6, WWTR1, XRCC3, XRCC5, YTHDF2, ZDBF2, ZFP36L1, ZFY, ZFYVE28, ZNF133, ZNF135, ZNF365, ZNF383, ZNF536, ZNF568, ZNF98, ZP3
